Paper: PMC11759584
Source: Rummagene, which extracts columns of genes from supplementary tables. Genes are given as human symbols even where the study used another organism, and not in the table's order.

Column: ijmm-55-03-05482-Supplementary_Data2.pdf-0-Target
Genes (5): AIF1, CD86, MBP, MRC1, PECAM1
